Paper: PMC12627835 (part 3 of 5)
Source: Rummagene, which extracts columns of genes from supplementary tables. Genes are given as human symbols even where the study used another organism, and not in the table's order.

Column: 41598_2025_24352_MOESM3_ESM.xlsx-melanoma-Genes
Genes (1249): SOCS6 DIABLO SLC7A2 UBE2D1 CYTH4 ALDH18A1 ITPA ST3GAL5 MDC1 CEP68 ABCC5 PTGES2 AIFM1 POLE2 POLDIP2 SETD1A ZCCHC7 SNF8 ACSL5 CEP120 LMNB2 PHB2 CCL5 MRPL28 INTS5 TNFSF10 MTX3 GRTP1 PGAM4 CD40 SLC7A6 TPPP KLHL2 PLCB2 KIF22 IKZF1 GPRIN3 CCNB1 SHMT2 FDPS PPT2 USP47 GPBP1 MPDU1 UBD HOXA11 ADPGK ATP1B1 SNX10 TYMS TLR2 NAV1 PPM1B EML1 RBMXL1 ZNF473 PURB NDUFV1 AXIN1 FBXO11 QKI GPN1 GEMIN4 CORO1A FECH BZW2 SH3TC2 ICAM2 RNF144A CDH3 FLAD1 MGAT4B FBXL19 PTK7 HAVCR2 DTX3L BAK1 BEND3 RPTOR PSMB8 GPRIN1 RECQL4 KIFC1 DSP DOLK DHX37 BCL2L11 TAL1 NCOA3 ISG20L2 MED7 ARHGEF7 OSBPL3 SNX16 BCL6 TRIM11 CASP8AP2 NME4 RBM28 AHNAK2 POLR2I STAT5B ELOVL5 RAP1A NT5DC2 HBP1 CDK5R1 LAMP2 KIF1C RAC3 AGGF1 SUB1 SLC7A5 CTTN PTAFR NCALD PSMA4 LILRB2 PDSS1 IL6ST FANCG CDK6 KLHDC8B TAX1BP1 NOP2 SLC38A2 TACR2 LAT2 P2RY6 KCNJ2 NR3C1 RFWD3 LRP4 CCDC85C VAV1 OFD1 SCARF1 ZNF512B FAM3C BCL7A MFAP2 NXT1 ARFIP1 RGPD4 BTN3A1 GRIPAP1 SMPD4 GAB2 LRRC8C CCDC69 HEXB AKT1 MYO1F HPS5 FAM174B RANGAP1 NFYA ACSL4 RCAN1 NCAPH ERI3 CIZ1 APBA2 NCOA1 PBXIP1 NCAPG2 PDE3B HS3ST2 SRGAP1 ITPR1 TRMT11 XPNPEP3 MPV17 TGFBRAP1 ENTPD1 HSD17B4 RACGAP1 PHACTR4 SENP3 CISD3 AEN PLA2G7 LZTR1 CTNS MAP3K9 B4GALT2 FGL2 MAP3K14 PMF1 SIPA1 PARP11 DGCR8 RAB3IP ZNF721 ZNF609 MT2A IFI30 SNAPC4 AARS2 EPB41L2 EHMT1 CAPRIN2 ME3 CYLD APOLD1 SAMD4B MITD1 SNX33 NDUFC2 HOXC8 TEAD3 CUEDC2 HMOX2 HDAC4 PARVB CDC25A CDC42EP1 GALM NAP1L1 MAP2K1 ARL6IP5 CNTROB TRAPPC2L OAZ1 HPS6 NOLC1 DPM2 FAT2 CSGALNACT2 NR1D2 CCNDBP1 ITSN2 SH3BP4 NEK7 RPP25 FANCE PRDM15 EIF5AL1 PARP12 KIF5B GTF3C5 SPI1 DDX17 PIK3C3 MBNL1 AKAP11 EZH1 CHTF18 BUB1B BTG2 PRELID1 ARHGAP18 UHRF1 MRPS25 PHF23 CDS2 EFNA3 ALDH1L2 VCAM1 MRAS NLRP3 TBC1D13 SACK1G SLC25A44 MARVELD1 FCHO2 KPNA2 SERPING1 ZNF544 PPIAL4G GEMIN7 BRD4 PTPN14 NFU1 UBE2C AKAP10 ETNK1 MAPK9 TK1 KLF11 MEF2A ANXA1 CDK2 ZKSCAN3 UCP2 EHMT2 CHST10 CST3 FYTTD1 FLI1 RASL10B FBXO6 PTRH1 MRM1 SPTBN2 TUFT1 UBR1 DNMT3B SMARCA4 DLG4 MLXIP NNMT MEN1 GATA3 CCNE1 ARHGEF3 TM7SF2 PLCL2 IFITM3 RNF103 BCAR1 SPOCK2 UBE2A MEPCE SAR1B CASP7 SLC43A3 RAD51 DEDD NEIL2 FOXJ2 RBPMS2 CD3E DIAPH3 PIK3R2 EEF2K CAB39L RPS2 ZNF710 LGMN ZNF777 CD96 GATAD2A TAOK3 MRPL14 ZDHHC3 SRD5A3 TRAF7 RNASEH2A ABCF2 CENPT SRCAP AKAP13 UNG LARP1 FAF2 BCAP29 C2 CENPI PDE7A ETV3 SENP7 PCIF1 FAR1 APC2 CTBS MAD1L1 BTN2A1 MTCH2 ZNF746 CXCL12 ZBTB45 RHOT2 ZBED4 SLC25A15 ITGA4 AKTIP MCPH1 ZFP82 CCRL2 MAST4 VAV3 SELPLG CD59 PDE2A ITPR2 DHX33 SLC39A1 SRP9 DPAGT1 RDH13 RYBP SEPHS1 EYA3 DUSP8 GLRX5 RBM47 NYNRIN MARK4 ZNF418 THRAP3 CPNE2 GPC1 CENPP TEX10 CHURC1 SGK3 USP53 EMP2 QPRT HIVEP3 BNIP3 SLC38A1 ACSL3 A2M NEK2 SCOC SERPINA3 GINS3 ELMO1 PAIP1 SP100 RFX5 FGF7 GNE SNX1 RAPGEFL1 TMEM50B ZNF526 PHC1 FUT1 TMTC4 DNAJA4 CUL4A CXCR4 ISYNA1 NID2 ZDHHC4 MCM2 FLVCR1 POLR3E ATXN7 CCL4 CASP3 HCLS1 NCOA5 NCOA7 ATP2B1 TMEM59 GIPC1 INCENP ZYX IRF2 FBXL18 TELO2 ULK1 SLC38A7 VCPIP1 TAPBP ZNF398 ADAM15 NFAT5 WIZ FUT8 ANKRD13C SLC26A2 CSNK1E AP1S2 DPY19L1 SEMA4D IPO4 TXNRD2 BTBD9 TRPS1 SLC2A1 AKT1S1 SLC16A1 FZD9 ATAD3A PITRM1 CREB3L1 JAG2 DDX54 GNAI1 ZNF283 NDN GJA1 SSH1 LIG1 BMP1 ZNF37A PKN3 INPP4B RAP1GAP LCP1 ARRB1 ILF3 ANO7 TRIM5 NUP93 SNRPB2 DRAM1 NDST1 EIF4G2 MTUS1 PAAF1 CLDN7 ABHD14B ERGIC2 FXYD6 SECISBP2L SP140L PARL PABPC4 PARP10 SIPA1L3 PANK1 RAE1 SEMA6A SLC35A4 BCLAF1 UBAP2 NPM3 CASP2 NEU3 ERAP1 CHN1 PLK1 COG8 GTF3C4 EMP3 ECHDC1 PKD2 POLR1C EFR3A NOL9 MGRN1 RRP1B ARID5A ZBTB39 USP36 PDCD10 DCTN1 PTK2B NEDD9 PINX1 NOTCH2 CLINT1 ATP6V0D1 ZFR EAPP TIMM8A PTCD1 GPR183 HLTF VDAC1 NOTCH3 MRPL2 BACH1 MED18 GPR132 ZNF267 ANKIB1 FNDC3A SPOP ERAP2 CHAF1B CARHSP1 FOXP3 GIMAP4 EMB ANKRD9 LMO2 NDUFB10 CAD FGFR4 TSKU IFIT5 ARMC1 IL18 STRN4 ZNF496 SYT7 MBD6 SHPK PTPRS DYNC2LI1 INPP5D CAV2 WIPF1 NOC4L RFFL DBN1 KCNMB1 LPIN2 PPP3CB PRICKLE2 TFDP1 FBXO17 KCTD21 USP35 ZSCAN22 LRRC8A EXOSC6 DDX41 FMNL2 SLC4A2 FIZ1 EGLN2 CAMKK1 IFNGR2 DMTF1 EFNA4 YLPM1 SAMD9 TRAF1 MSR1 RNF19A ATF7 NSDHL KDELR1 C1RL NOD2 TPT1 HYLS1 TTC4 PUS1 TIPE1 GINS2 KIF16B MAP3K6 HHAT TNFRSF1B BLM CD47 NCKAP5L CMKLR1 PLAGL2 CTSS DCK SEMA6D PTGFRN TBC1D16 S100B ADAP2 SCARB1 IFITM1 SACK1H ACSF3 PRMT7 GPT2 MGAT4A PPM1G NME2 CLIC4 NUMB BTRC SMARCA2 PRNP GEMIN5 MECR GDPD5 INTS1 FAM111A DCTN6 RAB5C NCEH1 AGAP1 TLK1 CWC22 ARHGEF6 TRIM22 MAGT1 OSCAR KCNMA1 LRRC8B NEURL1B HES6 CPEB4 SGTB BBX RHOU CNN2 ITK GCA SEL1L TUBA8 FARP1 PRR5 CLU PSMB5 LLGL1 ZFAND6 ITGA10 EVI2B CSNK1G3 PRMT1 NLRC5 ZDHHC16 ZNF644 IP6K1 SPNS1 CD180 RNF10 ZNF185 ZNF165 IMPDH2 TYMP ZNRF2 RELB CREBBP FNDC3B PSMG3 EGR2 CHAC1 HSD11B1L MYLK CCNF GATAD2B SPSB1 HNRNPAB WDR81 GCNT1 CD28 NPHP3 TMEM204 TNPO2 BCORL1 SNX20 ELK4 ATXN1 LYSMD3 GLIPR2 CLCN7 PAQR7 CAST ZNF148 EVI5 AHDC1 DONSON TGFB1 VAMP5 CDCA8 MAVS LSS WIPI2 RASSF5 HAS2 ITGAV RNASEH1 DET1 PMM2 SERPINE2 GOT2 TGFBR3 CDCA3 RLIM PRR5L LPXN SEC16A RABIF NUTF2 TRIP13 EIF6 CSNK1A1 SNX22 MMP17 PDE4B KTN1 HNF1A MCRS1 U2AF2 PER3 EVI5L PPP1R16B DTYMK PLCG2 NOM1 TM6SF1 SLC5A3 CHD7 RAB12 PGM1 KCNJ14 RFC5 YIF1B TSPAN33 PTPRF RAD21 NPTN TCF19 PARP9 GTF2H4 CDCA7L GPD2 POP1 PAK4 C3 EDNRA SRRT POLR1A LRP3 PRPF4 HADHB MED22 TIMM13 C1QB MPP1 ZNF324B AKNA STAT1 PSAP INSIG2 SPN OPTN LRFN4 ITPKB NCKAP1L RRP9 CDCA4 SURF2 PPIF TEAD4 CPNE5 SLC6A9 SKP1 FOXRED1 TUBA1C CRTC3 BOLA3 ADD3 ZNF445 NUP188 CSGALNACT1 MRPS24 PER2 PTPN7 CXCL10 EID1 SLC29A4 OBSCN DDX51 ABCG1 HMBOX1 CDK14 MSL3 MIER2 ZDHHC17 CCNC ACBD6 CYFIP2 CCT3 POT1 KCTD1 PLEKHG3 GABPA DOK4 TRAF3IP3 TTLL4 DRC9 RNF13 PVRIG LOXL1 MRPL21 RAPGEF2 FGF2 LILRB4 ITGB1 MTMR6 PSMD9 KCTD10 SP110 DPM1 RAN PA2G4 RPUSD2 RUSC1 SSRP1 TP53I11 MFF CIT SSBP2 KIF18B FBXL5 CPT2 GPR155 ZNF71 DNAJC5 SATB1 POR APOBEC3D SLC12A6 DNMBP SGCB TMEM63B ITCH CDC42SE2 IGF2 CSF1 DDX28 ZMYND11 PML DCAF4 SMYD3 SSX2IP UNC45A TSPAN9 RNF26 RABGAP1L VANGL1 DLG3 TP53INP1 POPDC2 TLR1 RIOK3 ATP6V0E1 ATP11C AFTPH SOX12 HSPA6 CARD10 PAPSS2 SOS2 PPIG PIK3C2A LYN SDHD PSMD8 SYTL3 UNC5B UBA3 NDRG1 MTA3 TTC39C YDJC FANCI ALG9 LSP1 LHFPL2 POLD1 ZBED3 TYW3 TOP1 TNFAIP8 SACK1D EPM2A CEBPB CAB39 PPP1R12A ABI3 SLC41A2 NRM RREB1 PHF21A CIAPIN1 PIM2 CXCR6 EPN1 SPATA13 SARS2 TNFSF13 CSF1R STAT3 RAP2B NLE1 TIPE2 DOCK6 FBL IRAK4 ZNF324 RUNX2 HEYL LRRC8D IRF5 ATP6V1H WTIP CDK4 SPRY4 RNPEP KDM2B ADCY7 RECK DFFA BIRC5 DGKA UTRN PTPRE NCK1 ZNF451 NRARP DHODH CLN6 IFI16 SLC19A1 MFGE8 REXO4 DTX4 CNOT3 URB1 AKAP12 GPBP1L1 PLSCR4 PARVG SPOPL ZNF772 KRT10 DSEL KCNN4 GIT2 DRAP1 RBPJ AZI2 EXOSC2 ATG5 PLEK OSBPL8 DCTPP1 TPI1 FBXW7 GOLPH3 DAPK3 SF3B4 DOK2 ABCF1 FBXL16 EFNB1 SLC8A1 TIGD2 RGP1 PAFAH1B3 CLCF1 MRPL9 NCKAP5 SAC3D1 ALOX5AP ITGB2 VANGL2 CCR5 PEPD RSBN1 EIF4G1 EVL WDR5 MTX1 CALCOCO2 SRRD NOL12 SLC27A4 NUP62 APLP2 MRPS6 MFSD1 CREB5 USP21 CCL3 PHC3 PGAP2 TRAPPC6B GFI1 CASZ1 NTHL1 SOCS5 TANK GPATCH3 EXO1 ATG4D IFI27 SHOC2 PPAN RNF121 SLC5A6 BCKDK VPS18 FEM1A CBS HJURP TBC1D24 IQCB1 DNAJC9 CCDC14 UBE2I CAMKK2 CDKN1C TCFL5 ACACA HIC2 JUP COQ6 DHRS11 SENP6 ZFP14 IRF9 RHOBTB1 TBC1D15 SPP1 TRAM1 CS TMEM115 DYRK1B PELP1 NCAPD2 APCDD1 FHL3 EFHD1 SLC3A2 CNOT12 LGALS3BP B3GNT2 UBXN4 BANP ABCC3 DCTN4 ATM EIF4A2 CCDC120 BRD3 FBXO8 RCC1 TIMELESS MFSD6 FPGT CXCL16 HPS4 RANBP6 DCLRE1C THRA KIF24 FOXRED2 DHDDS ZBTB38 CEP164 TJP2 SNX6 ENOSF1 TSFM RNF130 FKBP4 DUSP14 RBM15B EI24 EP400 CCPG1 IFRD2 TRIM27 NLN SSU72 ZNF423 HNRNPUL1 SV2A TOMM40 IRS1 ELL2 DNAJC11 SLC26A4 SLC45A3 SYNE1 DZIP3 B2M PELI1 DDX31 PFAS CHCHD4 USP34 KRIT1 FMR1 CD300A PTP4A2 C1QBP ST6GAL1 ADCY6 TMC8 JMJD1C NFE2L2 STUB1 TNFAIP2 WDR77 RPS28 ZNF485 ARL5A SLC25A13 EAF2 RBM14 ENPEP TIMM44 GNG2 PAG1 FXN SPAG5 NAT14 CUL4B TMEM186 AKAP6 SLC37A4 BRD9 NACC2 SGMS1 LACTB PPP1R14B RAB18 MAFB ELF1 BMI1 IRF7 SNTB1 MAP6D1 FANCC ABCC10 PTP4A3 TMC6 DSC2 HSPBP1 GRPEL1 APOBEC3F RAB3A PITPNM2 RNF6 IPO9 SIGLEC10 SH3PXD2A CASP8 DENND4A ZAP70 RB1CC1 GPR19 ESR1 MGAT5B MATR3 TBC1D7 TUBGCP4 TBL1XR1 CLEC16A PPP2R2D DIS3L2 NQO2 SLC2A5 HMGB3 CLIC5 STAMBPL1 SLC25A3 ALDH2 TMBIM4 SLFN13 TSNAX NXT2 WAC SLC7A7 RANBP1 UGP2 GFOD2 HSPA2 FOLR2 PQBP1 CPD SIRT2 TRIM38 SNRPA SLC7A1 SIRT1 MDFIC

Column: 41598_2025_24352_MOESM3_ESM.xlsx-lusc-Genes
Genes (225): BCAR3 PDE4DIP SLC4A2 ZNF331 FARSA FANCE MBNL2 SEMA3F EPDR1 STC2 ZNF267 PNN AIFM3 UBE2E2 MRPL42 MAPK10 GNB3 FNDC3A TNPO2 MGRN1 SRP9 RPS18 NACC2 DGKA HSD17B8 BTBD1 DNAJB12 DGUOK CTNS FAT2 HCLS1 FOLR2 MAVS MAP1LC3B2 CROT SNX15 PKNOX2 SEPHS2 ARRB1 EFR3B PYGB SYPL1 GPX3 CENPQ TRIM36 SLC41A2 SUSD4 TMEM14A JMJD1C SNTB1 TP63 ADO PITPNA EAPP ABL2 GPR75 IL17RC ZNF415 NEK6 BTD PDE2A NUDT11 SGMS2 RAP1GAP2 LATS2 ELMO2 PTCD3 BID RASSF9 RGP1 MYADM SNAPC1 LPCAT1 ORAI3 ATP10A FMO3 ARHGAP18 AGK FGFR3 TRIP6 KIF21B ABL1 SCD5 PNMA2 ITPR2 RAPGEFL1 MTIF2 B3GNT2 ENTPD6 GFM1 KALRN DDHD2 RAP2B SERPINB6 RFX1 CRYGS CASP3 TBC1D1 RAPGEF2 NAPEPLD ZNF385A FLVCR2 CLDN23 ZNF300 ANAPC5 CEBPB PLCH2 CRELD1 EHD3 VANGL2 RPL35A KIF22 OSBPL5 ELOF1 TUBA8 DUOXA1 FLCN A4GALT PELI1 DLX5 CEP68 RGMA DCTPP1 MBD5 EIF4A2 RBPMS2 USP39 CST3 MRPL35 FAM50A POPDC1 SNRPG POU2AF1 TMOD2 CENPP KCTD1 RPS27A TRAPPC6B PPIG STX1A PKP1 RGS19 ERGIC1 ZHX3 ARHGEF10L NMD3 AFTPH STK24 ANK2 ZNF578 ATP9A SLC25A3 WFS1 NFE2L2 FGF11 ACOT7 SEMA3B NPTX2 SH3KBP1 ZNF557 BTBD3 WNT2B EFNA1 KCNJ12 HSPA5 RHOBTB2 HOXA10 UGP2 KRT5 GAB2 AKAP6 TRIB3 PDE1B STX7 AP2A2 ZNF681 GLS2 ASAP1 INF2 KLHL13 SGK1 NLRC4 SNAI1 VEGFC L1CAM FCGR2A PRKAG1 CDA MAGED2 GZF1 KRI1 TMEM138 SLCO4A1 AKAP12 DAGLA MTUS1 RAB13 ALDOC ALPK3 SLC8A1 SACK1D STARD5 SNPH GDPD5 FSTL3 EFS ALDH3B1 SLC6A8 IPO5 TREM1 GLI1 PLCD1 CLIC5 MGAT4A PDCD10 MBNL1 TIPARP MYO1C PTPRO BCAT1 CAMK2G TOX2 FGFR2 DUSP11 RAB1A

Column: 41598_2025_24352_MOESM3_ESM.xlsx-lgg-Genes
Genes (2290): SPARCL1 GDF11 PTPMT1 RXRB IL17RA KDM4B MCFD2 COX15 ZNF436 MT1M TRIP6 ABCC9 MOXD1 RRAS2 CABIN1 SLC9A1 SLAIN1 EPDR1 CLU TTC5 TMTC1 AP3M1 IRS2 SHROOM4 WDR59 LRPAP1 TUBA1C GARNL3 BNIP3 LARP4 MPST MFF MED7 ZDHHC21 CNOT1 NOS3 ZNF766 RRP1B RADIL CYP27B1 TJP2 LHFPL2 LRP1 CPM ALPK3 MAP2K3 IL17RC LRCH1 USP35 SPATS2 PRKCA NCAPH2 CIRBP CTSZ TMEM88 SERPING1 LIMCH1 C2 SAMD14 VAPA SUSD4 CUL1 TUFT1 GPR17 ZMYND11 ANXA4 USP34 HIC2 FGF17 RAC3 ARSI CYB561 CHI3L2 ZNF134 CLCN5 HAPLN1 REEP1 APBB1 MTFR1 PABPC4 CHST15 TOB1 ZNF518A LMO7 KIF5B TOMM20 GPR155 ARHGEF3 SCD5 HNRNPL TSC2 KDELR1 RABGGTB ADRA2B TRIM6 KCTD10 RAPGEFL1 TRIP13 RALBP1 IFITM3 PKNOX2 G6PD CCDC69 SIPA1L1 GABRB3 ADCK1 PTPN14 POLR1A WRN DOK4 IGF2BP2 ESD FAM53C RAPGEF2 LPP FUT4 TRIP10 CROT DSN1 NUDT5 PMP22 RTKN ARHGAP17 UROS THY1 HDAC5 CNTN4 POLDIP2 NUP93 KLHDC3 RASSF1 ADPRHL1 CCT4 IL18 SIPA1L2 SBNO2 RPS20 DLGAP3 VTI1B UAP1 ADPGK PHB2 RARRES2 HEXB PRPF40B NRARP CDC25A ARB2A SGMS2 RPL31 USP4 YIF1A MT1E HSF4 FOXH1 ZBTB25 CGNL1 MINPP1 SACK1H ADRA2A RCAN1 OAZ1 SRRM3 ZNF251 LARP4B GPBP1 AKAP1 DUSP28 CWF19L1 SMPD3 NPM3 TNC KDM4A RAB42 THSD4 RASGRF1 CETN2 RPL6 WNT5B P2RX5 ZNF76 LTBP4 SLC1A5 ZFYVE27 MRPL52 THRA CAMKV PCMT1 P4HA1 CLEC3B SPTBN5 IRF5 CSRP1 NCK2 ECT2 ANGEL2 FGGY ESRRA HUS1 YEATS2 RAB3IP CHST6 RGS19 SENP8 KIFC1 PLCH2 XPR1 ZBTB47 TNXB PLAT ZHX2 ARHGEF4 SLC29A4 AHDC1 ITGB3 ROBO1 CST3 COMMD6 COLQ ARHGAP29 PTK6 EDNRA GPX1 ATL3 AP2B1 RAB11FIP1 ELK3 GATM HMOX1 INVS MAP3K1 FBXO17 FGL2 CCR6 EFNB1 DDHD2 STRN4 TNFAIP2 NFIC ARHGEF19 SCP2 ZNF609 ETFA PABPC4L FGFR3 ARL2 SLC25A3 APOBEC3F UBAP2 S1PR3 PRICKLE1 NCEH1 DNAJC8 PTGFRN DHX40 CAMK1D ALK ME3 TSNARE1 KIF1A DOK2 CANT1 LRRFIP1 HM13 PPP1R3B EMP2 ISG20 MGAT4C SPAG1 ALDOB ESCO2 MARVELD2 MFSD1 GRINA CHEK1 NEK2 GLUD2 SLC16A14 SOX5 STAMBPL1 COQ6 TIMM17B ZNF585A NMD3 CREB5 PPP1R13B AFF3 RALB ST3GAL1 PCNA RAB3GAP2 UBE2I PARVG REXO4 MCM2 ANK1 ZFP62 SLC25A18 GUSB COG2 BACE2 CARD14 ABCC11 FUNDC2 ECE1 SEC24D TEAD4 RPS3A FUT8 PPFIBP1 NDUFB8 SCN11A CUL7 TSHR EFNA3 DIAPH3 B3GALT1 VOPP1 HSPA5 NRM GPR183 SERPINF1 RPL4 PAIP2B ST8SIA3 CCRL2 NNMT DUSP9 CABLES1 TNRC6B TOM1L2 NSDHL MFRP SLC7A7 PAAF1 VPS28 LPIN2 UBE2J2 RPS3 RPL3 LRPPRC LITAF MYCBP CPD MXI1 ZBTB5 HPGD RAPGEF4 SERPINA1 LRIT3 MARCKSL1 LRRC8C HFE MRPL1 GTPBP4 HPS1 RPL18A WDTC1 CCNC TAGLN MYADM VILL FOLR1 SLC35A3 RPSA GABRB1 MLF1 DDX41 ABCG1 SCAMP5 NUAK2 VPS72 TMEM175 ITGB2 RNPEP GNAL JAKMIP1 HSPG2 FZD1 CHD3 YTHDF2 ZNF417 PDRG1 CNRIP1 HIF1AN ALDH8A1 RGR PSMB2 MRPS27 EFEMP2 HIVEP3 FSTL3 SORT1 PANK1 PPP2R5A CACNA1I DONSON CRNKL1 DTYMK NISCH AGPAT4 SATB1 ALDH3B1 USP47 SERPINH1 EIF3I TANC1 SOX6 GJD3 DAAM1 NFATC3 KCNIP3 PHC2 TFPI POLD1 SUPT3H RPLP2 RHBDD2 ELMO1 TTC4 TMEM100 EXOC3 EFS ASGR1 TRMT11 PIP5K1A PDCD4 DNM3 NUP188 PRICKLE2 CUTA ASRGL1 PDIA3 MSN POMC SOAT1 PPP1CA ABCC8 SFXN1 DNAJB12 SUMO2 TES EFNA1 RBM17 DGKD MTUS2 PPP1R3C TRPV2 B3GALNT1 POMGNT1 ATP1A3 MN1 HSPBP1 MDFI B3GAT2 FRMD4A PTPN1 CCT6A ZNF568 ZNF22 GNL1 RPL24 FSTL1 PRKACA IGFBP3 NLE1 ITGA1 SGPL1 VAMP5 IGFBP5 LTBP2 NAE1 SLC67A1 HMBS ADD1 DPY19L1 BOLA3 DCTN6 ZNF195 COL8A2 TK1 BRD4 MYO1E ITGB4 ADAR CREB1 MAK16 TRIM65 ADAMTS4 ZNF845 CENPF EIF4A2 OTUD5 COL27A1 KCNN3 TUBGCP4 PODXL2 CASK CD93 OPN3 TRPV1 TBC1D17 FYN UXS1 CPSF6 GPN2 ZNF821 C1QTNF1 MYO1F MRPL30 GPM6A MYLK3 PLXNA1 WFIKKN1 PRDM11 ALDH1L2 DCAKD TRERF1 TUB CASP3 CDKL1 VPS52 TPM3 MYO6 ASTN2 ATF5 CECR2 RNASEH2A GPIHBP1 FLOT2 FBXL4 REEP2 PRDM10 TNRC6C TLE3 IER5 ZIK1 MAPK10 SHROOM1 KLC4 SLC12A7 MED8 KCNJ11 ZNF681 POM121 BTRC KPNA2 SFMBT1 PDCD6 CBFA2T3 BATF2 STUB1 ZNF558 ENO2 SLC25A37 IRF6 ZDHHC17 ADCY5 TXNDC12 IL1RAP WWTR1 PDPN BTN2A2 WIZ SH3KBP1 SAR1A JUP MAPT SLC11A1 SETD3 SERTAD2 ANO6 CCNB1 TDRD3 ATAD3C MMP14 FCF1 CD151 GNG4 MASP1 ZNF585B PHF21A VANGL1 GRHL3 WAC MSR1 PFKP PRPF4 ITSN2 FGF11 ORAI2 DNPEP CXCL5 C1S GLOD4 EYA2 MYT1 ADNP BANK1 SNN CDCA4 ARID5A PLAGL2 RUNX3 RUSC2 ADIPOR1 ADAMTS12 SMC4 TBC1D14 MYEF2 TFDP1 C1QTNF2 GPNMB PQBP1 PIK3R1 OGDH LATS2 ALDH18A1 DSC2 IFI30 LIMS2 CDH4 SLC16A9 FABP7 ST6GAL2 FXYD6 WDR77 TRAPPC9 SWAP70 ZNF829 RGS16 SH2B3 RFX1 ATXN10 RAB18 FRS3 SLC23A2 CTCF SUMF2 ZSCAN22 TMBIM1 RASGEF1C P4HA2 CPE CTBP2 SENP7 FAM111A PRKX COL1A2 TRIM24 TRAM1 UBL4A DENND5A MAP1A RDH5 MLLT6 CDON SNRNP40 DIABLO HCLS1 SLC5A6 KLHL22 EIF2S1 PTK2B RBM24 DPH1 PLEKHG1 CRYZ FGF12 BARD1 PACS1 STRN3 ELF4 EXOC2 STRADB CPNE5 METTL9 AMOTL1 CHAC1 HECW2 PYROXD2 RPL10 ATP7A OLIG2 BCAN TLR1 ADCY3 SNAI1 IDH3G TDRD6 GINS2 BCL9 ST3GAL2 ITPKB GGT5 FXN CLDN4 DTNB CNIH4 ATP2B1 LRRTM1 DNAJB1 ZSCAN2 TIMELESS GNGT2 SF3A3 BCL7A EAPP CTNNBIP1 LRP4 GNAI1 HIPK2 ADD2 TBPL1 CA3 POLL NEURL2 CD226 BTBD9 ERBB2 PUS3 SKP1 NDUFS2 CASP8 AKAP12 TADA2A S100A11 KCTD6 RCAN3 TBKBP1 PURA CDKN3 ADAM15 FPGT NLRC4 DPYSL5 GTF3C5 SOS2 PKIA RACGAP1 SLC29A1 SCARB1 ADD3 MID1 FBXL16 PYCARD B3GNT5 ZNF578 OSMR GAL3ST4 TTC19 BCAT1 OSGEPL1 SEC31B FBXO10 STAT5A SNRNP27 ZSCAN18 SGSH CBS ERCC8 ALKBH3 ITPK1 SPA17 SLC16A3 KIF13A XAF1 FBXO44 MORC2 FERMT1 SQSTM1 PMEPA1 SMG5 HEG1 ZNF107 FOXO3 MBD5 SMURF1 ADCYAP1R1 TBC1D12 CAB39L TNFRSF12A PTN UGP2 FLNA CFP NFATC1 CHPF2 PROM1 F5 MYSM1 TRIM39 MRPL10 SDAD1 ALG12 MDGA2 KCNJ10 COL3A1 TIAL1 ADAM12 AP1S2 GLB1 RRBP1 SERBP1 SNAPC4 GPRIN1 LMNB2 GNB3 ALDOC NFU1 TCTN1 MYO1B PDSS1 ERGIC1 HSD17B14 SCNN1D PTPN13 PTCH1 GSPT2 SYNPO2L UBN1 SETD5 GRID1 MAP2 HPR ENG FANCC RPL13 ABL2 BTF3 PALLD MST1 COQ3 ZNF239 AKNA GABBR1 CACNA1B RPS27A TBX15 SERPINA3 TRIM13 COL22A1 SERPINB6 XPNPEP1 PON1 WEE2 ZSCAN5A SMARCB1 LRRC32 TRUB1 HSPA4 MAP3K6 LOXL4 PSMC5 KPNA6 LYPD6 CAV2 KIF24 ITGA4 MALT1 KIAA0319L RAG1 COL8A1 PLXNB2 CRY2 MTG1 MRPS18B EPS8L2 B2M ZBTB7B DIRAS3 SLC5A12 BAAT PSMF1 LNPEP CTNNAL1 RPP38 S100A16 LSAMP MAP1S EGFL7 PLOD3 SBK1 AFF2 ITGAV FYTTD1 PSMD8 CTSF ADIPOR2 CAMK2G CHPF NR1D2 CELSR3 FREM2 ALAS1 DHDDS IGSF21 MRPL21 NRBP1 HSPB7 PACS2 ZNF34 PPIG ADAT1 KSR1 BAG1 GTF2A2 TOX2 H6PD MKRN3 USP46 EFR3B GLI2 KBTBD6 TNFSF10 SSC5D CD160 WASF2 EXD2 ZNF548 CTNNB1 NT5C2 MATK RPL13A MEST PNMA1 DMPK KDM3B EPB41L2 ZMAT2 SYTL3 CD109 PROS1 HSD11B1L CSNK1G2 SPI1 PTAR1 GLIS3 TOX ZNF691 LIMK1 GOT2 PTPRD SOD3 VKORC1 CALD1 ARFIP2 KCNQ2 MFNG SLC25A41 PLEKHA2 PTHLH IMMT ARHGEF1 EIF4G1 PCDHB11 FBXO11 SHC1 NME2 FBN1 PDGFD CCS SENP3 ZRANB1 UNC5CL LTBP1 DLGAP2 HMGCLL1 NAV1 PLEKHA5 DNMBP HSD17B8 BACH1 MYO1C TSPYL4 OTUD7B SPRY1 DOK3 CDC25B USP11 KCNK4 ZNF280D LIMS1 SLC25A33 APCDD1 NEIL1 MRPL14 SCOC OSBPL2 NFKBIZ RPS4X BID ZSCAN29 EGFR RAD52 SPATS2L NDUFV1 ZBTB46 LIFR CHAF1B SNX18 NFE2L2 RABGGTA LNX2 VEGFA CD40 LMNA ZNRF2 CYFIP2 MAP7D3 CASP2 EPHX1 ATP6AP1 SLC37A4 CCT7 MX2 PAFAH1B1 DNAJC9 CTSB RPL23A HMGN2 EZH1 EIF4G2 TTYH2 CHMP2A CS SENP6 HJURP DISP2 HACL1 PKD2 LCAT MRPS28 APC2 PMM2 EXOSC1 CSDC2 SOCS3 ICMT SLC15A2 DND1 ZDHHC5 SSX2IP PHC1 SEPHS2 HDDC2 NDE1 TMOD2 LRRTM2 SACK1D CYP27C1 UBE2E1 LYST GLRX5 ITPRIP SFRP4 TAL1 FAM50A KCNA6 RAD51 TDP1 WDR13 TOR3A MTSS1 TXNRD2 RTN2 MTPAP SLC7A1 TTLL7 MGAT4B FCGR2A PSTK NR2C1 ZC3H11A PTP4A2 PTPDC1 SGSM3 TTN ARHGAP18 VPS37C GPRC5B ACSL4 SUPT16H ZXDB TLK2 DLGAP4 SEMA4B ARHGAP19 SP110 ZMIZ1 CAST NKAIN1 FNDC3A MET DKC1 TWIST1 FOXJ3 PARVB FKBP9 TIMP3 ADAM33 VTI1A FHL3 OSBPL10 LOXL1 LGALS3BP LYN MYOT GAL3ST1 CLCC1 DNAJC7 RFFL RNF8 HSPA6 DCAF15 ZNF572 MAGEL2 TSFM PPP1R11 PELP1 DET1 ZNF283 PEPD PARP12 UCP2 FAR2 IFI16 ENHO CXCR2 GPC1 LGALS9C SCMH1 CLEC16A PELI3 CNNM2 NFYA RRAGA TBX19 SESN1 TIMM10 CDH13 FRG1 HEYL P2RY6 PSMC1 AGL SLC39A8 RPL12 TMEM50B NCOA4 RSU1 SOCS2 PA2G4 EXTL3 GRIK4 BCORL1 TAF1D ZNF217 CHKB PIK3CG ACVR2B BTG3 RHOC WWC1 ALKBH6 UHMK1 FYCO1 NOTCH3 LAMP2 MYOM1 NPAS2 LILRB1 NFYB BMP4 POLR2L ZNF644 TIAM1 KCNJ12 FBXL2 MPI AFAP1 CCT3 SNCG IKZF5 PPP1R10 SART1 ZNF549 CHCHD10 ZFAND1 RNF150 UBE2D2 STX7 CTNNA3 LY6H BRCA2 SEC61A2 EGLN1 MCTS1 USP53 FOXRED1 RPS27 TM9SF1 OSBPL8 NR3C2 RPL22 ARMC1 FRAT1 MCC PTPRS PNKD TRIM38 TGFB1I1 TRMT2A MRPL28 EML4 IKBKE YIPF2 SAMD9 NFKBIL1 SYNGR1 SALL3 KLHDC2 NOL12 ABHD2 ZC3H12B VMA22 CIAO1 RHOH RNF41 COL6A2 LZTS2 GRN PEA15 APOE KCNK7 CD180 SURF2 NCAPG2 NEK7 DBN1 ANG RBMS1 APLP2 CSNK1G1 RCSD1 PDIA6 MATR3 MYO9B LMO2 GPN1 ABLIM1 EZH2 IFNGR2 TNPO1 ALPL KCNRG ZNF138 IL1R1 SHMT2 BCAR1 DRC4 PPP2CA RBM23 RPS6KA4 UBE2E2 LPIN1 DOCK7 TNK2 CPT1B RAB8A PBLD TUBA1A AKT3 ACD LRRC8A EHD3 DNAH9 ASS1 PPP1R1A MAFK HMG20A PIK3C2B ADK STAU1 RPL27A NUDT11 TNFRSF1B COL5A2 SUSD5 FOLR2 SEC24C MIPEP NACA2 PACSIN2 DEF8 PHACTR4 SYT11 STEAP3 ADO AGTRAP APOBEC3D UBA5 THAP10 TPM4 ZNF264 RBMX HSPA4L NCAPH TNR PSMB5 DYNC1H1 ZNF526 RBM47 ASCC1 ABI3 IRF2 RGPD5 ZKSCAN3 NCSTN RAP1B TMEM163 UBE2QL1 OTUD7A CHD8 CHUK CUBN CCDC120 MBD6 RHOJ HTATIP2 RAB40A DNALI1 LMAN2 TMEM108 USH1C LGALS8 PCDHB8 RPA3 KHNYN URB1 CLIC4 CHRNB2 GDF9 FAM110A NUDT13 ZNF250 SGMS1 BLM LY6K TLR2 PFDN6 BMPR1A MORN4 RAB36 XKR8 GALNT3 TRIM67 PEG10 HAVCR2 GXYLT1 CNTNAP2 ATP9A WDFY3 HEXA AARSD1 CTTNBP2NL ZNF404 FGFR1 RABGAP1 SHROOM3 HAT1 MAPK8 C1QA BCAS2 MR1 DAG1 TNFAIP8 LRRC59 SULF2 PRDM16 PRKAG1 BCR RPL32 LGALS3 LEAP2 U2AF2 SNTG1 NSMCE1 ADAM8 HSPA14 YY2 SNX19 IMPDH2 RPL30 SNCB LYSMD3 TP53I11 FOXD2 TM9SF4 PDE4A APOC1 GIT2 TNFSF12 OTUD4 ZNF790 ABCA3 DDR2 SMAD9 MAN2B2 FAM120A SS18L1 R3HDM2 GTF2H4 LSS FLYWCH2 GTF2F2 NTNG2 GPRIN3 IRF7 UNG ANXA1 PTBP2 RAB4A TTC3 CASP1 SAMD4B ZNF622 ZNF550 DENND3 GHITM PATZ1 PHLPP2 NOLC1 SLC6A9 CALU BMP1 POU6F1 MIOS RTF1 PLCB4 GPBP1L1 SEC16B TRIM16 NF1 CLDN10 BRD9 WTIP SCRN1 SLC16A4 INHA SMARCD3 B3GAT1 RPL7A UNC13A MPDZ KCNJ9 ITPKC SPARC RGS14 ST6GAL1 ASTN1 SVEP1 KCNE4 TMEM126B PUF60 FMNL2 ANGPT2 TAF12 GANAB EMP3 FZD6 GATA2 RGS12 HSD17B4 ZNF28 NDUFAF1 EMILIN2 DRG1 RASSF5 AKT2 TANK HDAC4 STMN3 GALM TET2 POR RNASE2 SPP1 ACVR1C RPS6KA1 HES6 CD276 TMPRSS5 EIF2AK2 NDN NLRX1 GRIN2D GPX7 NPEPPS APBB2 PRPF31 PTK7 ZNF711 PLCXD2 NEK6 TRIM56 PDE2A SNX10 ST6GALNAC1 STOX1 SLC4A2 NCAPD2 CTHRC1 SPIRE1 PPP1R12B LCP1 CARHSP1 EPM2A RPL17 IER2 PHLPP1 TMEM231 THTPA HOPX RAB9B CACNA2D3 ZNF805 TIGD2 TST NXN RIOK3 BCAP29 NDUFC2 DNLZ PFDN5 CRCP BIN3 ATP6V0E2 RAB11FIP4 JAK3 AVPI1 PTPN7 COPA VASN GUCA1B VPS13D POLD3 FNDC3B TIPE3 AP3S2 ZNF544 IRAK4 ARID1A PYGB NTNG1 MGAT3 EMP1 GSS ZDHHC16 LSM10 SEPHS1 YY1AP1 RANBP6 PTPRF SLC7A14 CDCA7L EXOSC2 SIRT1 CDH6 ACE AMOTL2 KCNB1 TBC1D7 LRRC61 F11R RNF103 CTNND1 BRD3 WSCD2 TEAD3 POM121C TACC2 CORO7 CDC42 SYT6 PSMD9 CCDC137 SLC16A1 NLGN2 ARPC1B KLHL27 CUEDC2 ELAVL2 HSD3B7 WDR70 TRIM11 TMEM8B ZNF554 PRSS23 TYMS GRB10 PARP6 P2RX6 HMGCS1 DOCK3 ZBTB1 AOC2 MARVELD1 ALDH1B1 CCR5 TUBGCP2 SH2D4A RALGPS1 SYNPO RER1 ZIC4 CDK6 DYNC1I1 SESTD1 AQP3 VAMP8 UBAC2 RAD9B FCHSD1 YLPM1 ARL13B PRMT5 DDX17 MYO5C FUT9 DTX4 CLPTM1L TSPYL1 TCF19 CHRM1 LAPTM5 AQP1 PGM1 CUX2 CAPG FZD8 SFRP2 PGM5 LRP1B TBC1D15 THBS3 OLFML3 CYP4F11 TRNT1 CTNNA1 SYNGAP1 CLIC1 WASF3 CSGALNACT2 CTBS UBXN4 MNAT1 DTX3L SEMA4G CKS2 ARF1 UBE2Z KAT2A RPL39L ENOPH1 THRAP3 MACROD2 DDX20 ZNF101 MTA1 RFWD3 MXRA8 CHRFAM7A DENND2A KCTD21 HNRNPH1 PPARA EEF1B2 SHANK2 ZNF454 GABRG1 TMEM135 DHX32 SORBS1 VAV3 ANXA6 NRL PLAG1 ST14 ATF3 MOGS RPL35A CHST10 LGALS9 SLC35D1 TRIM17 EXPH5 LOXL2 PLIN3 MLX BIN1 KCNT2 ARPC1A RGS3 NMNAT2 CASQ1 FAM3C GCNT1 PURG C1QTNF3 PDGFRB RPL39 APBA2 C1GALT1 ADRA1B AS3MT RBX1 RND1 FHDC1 NUP62 GDF10 BTBD17 SCN1A CENPP VNN2 EVL CPLX2 GDI1 RBM6 A2M AHNAK2 BRD8 LPIN3 SPAG5 ATP8B1 PLAU TMEM43 RUSC1 FBLIM1 ABHD4 JPH4 TRAPPC2 UBA1 DNMT3A STAT1 PEX19 BLVRA SP140L ABCA5 CYFIP1 ZCCHC7 ZCWPW2 CELSR1 SLAIN2 HIPK1 ARL4C ZNF423 EHD2 ISYNA1 EPHA2 FHL1 PDE7B RUFY3 ZNF71 MAPK4 DZIP3 BICC1 PCDHGC3 GZF1 OXCT1 TIPE1 ATF4 SLC26A2 CALN1 KRIT1 ATAD5 AP3B2 BEX1 GABARAP BMPR1B STC2 FAT2 ALOX5AP EVI5L CDCA8 ACACB AEN SDF4 DUSP19 CCNY GNL3 MRPL43 OCIAD2 SLC11A2 NLRC5 SPOCK2 TC2N PPP4C FBXL19 PAK4 ZNF324 PEX5 ARRB1 OLFM4 PPIF SPTBN2 TMEM59 SLC19A2 NGDN SPATA13 OSBPL1A SIAH1 C3 COCH RASSF2 PPP1R9A CNOT3 CTDSP2 VGLL4 UBE2D1 ZFP2 KIF16B CBFA2T2 OAT POLR2F CLTB RALGAPB GIMAP4 MCM5 PXN PTPRA C1QB CDC42EP3 NXT1 NPEPL1 KHDC1 DCDC2 NEURL4 HECW1 VCAM1 SIPA1L3 SDK1 PKP4 RAP1A GAB2 ATP13A3 PKN3 PIP4K2B STON2 NHP2 PIM3 ZNF611 GFRA1 CXXC5 INPP5D STXBP2 PLCL2 ZC3H7B CAPRIN2 IFIT5 AVIL PRR4 HPS4 NNAT SPOCD1 MB GTF2H2C SLC25A26 ZNF468 PTMA KLHL3 NOL11 TOMM34 SIPA1 P2RX4 PCDH7 CCL5 SVIL PIK3CD MDK MRPS22 SLC25A25 ANGPTL2 MFSD6 AGAP1 TLK1 KCNN4 SLC39A1 SNRPN ACSL6 MGAT4A PDLIM1 TRPC3 BCAP31 TM7SF2 ZNF280B FBXO6 SLC2A12 NRXN1 FXR2 ZBTB38 PCIF1 TRIP12 FDPS ZFHX3 ALDH2 SRP9 HNF4G PPM1B RECQL4 ATP1A1 ZNF461 UGT8 CDK5R1 RBM20 CUL9 BCL2L11 EHMT2 FLVCR2 TIMM44 TNFSF13 ACTR1B ZSWIM7 RFC3 B4GALT5 CALML4 FURIN TSHZ1 TAOK3 CDCA3 LAMA4 GPX3 KLHL25 SLC5A3 LLGL2 MYL12A EEF2 PCBP3 ZNF260 CLEC7A MPV17 MAFB CENPT OSCAR MAOB HPCAL4 ZNF701 BRCA1 PLCE1 ARHGEF7 TSEN2 TOM1 ARHGEF10 KIF15 GPR39 PCGF2 CLCF1 PTAFR MTMR7 FBXO32 LIG1 MTA3 ZIC5 INCENP SLC44A5 SCAMP4 DAAM2 INTS5 MIB1 PPP2R3A QRSL1 NUMA1 HADHB TWF2 GNAZ E2F4 SRRD PGAM4 GLI3 PARP9 XYLB CHST3 CDS2 RNF121 SOX1 CD68 ZDHHC15 IQCB1 GEM SSH1 PCSK6 RASL10A SLC26A4 MIPOL1 SLC38A1 BCL10 TAF13 SMYD3 COL9A3 NR2E1 TNFRSF10D SLC2A13 MGST2 PIGS SLC12A4 UGCG SPN ITGB1 LAMB2 PDLIM4 TRIM2 TBC1D1 CDK5R2 AKAP11 CTSS UNC93B1 NAA30 MTHFD2 MRPL45 HHIP TYMP NDRG2 PNPLA4 DIS3L2 TET1 KCTD16 ULBP2 RBPMS LHFPL4 MAST1 SCRG1 NCOR2 EVI2B EGLN2 SERPINF2 UNC45A ACAA2 DAB2IP PAFAH2 DIAPH2 GRIK2 MRPS25 FGFBP3 SGCD CDK2 LSP1 DTX2 ACBD6 PBXIP1 MEGF11 RANBP1 PLAUR MAFF CRLS1 SLIT1 PLK1 LRRC4 PIGC SP100 TRAF1 CACNG4 PITRM1 FES TPPP3 RHOB ECHDC2 SNX22 ZNF174 DCAF16 TMEM107 ARK2C POLR1C FMO3 FKRP FLNC IMPDH1 PARL PTGES2 CDH11 TOP1 ZNF347 EDA HLCS ANKRD11 SAMD8 FANCI GABBR2 EXO1 PLEKHA4 PLEK RHBDL2 RANBP17 CLIP1 SNX15 SLC1A4 CYSLTR2 PABPC1L BGLAP TSC22D1 RIN2 EXOC6 CSNK1E RPL26 DRC5 MTOR PPT2 MAPK9 PER3 OTUB1 EPHB1 TMCC1 MTMR3 ADAMTS5 JMJD1C RNF130 DAND5 AP4S1 PSMD5 SCAI PTCD3 VTN COX7C EPS8 MLLT11 RPH3AL TMEM198 MOCS1 CPSF2 FAU EYA3 TMOD3 DLG5 CASP7 BCCIP ZBTB16 TUT1 SLC39A11 BASP1 MAN2B1 PLCG1 ADCY2 CCDC85C GJA5 ERRFI1 CBX2 DGKA TMEM183A CSDE1 RNF113A RNF10 KANK2 POFUT4 TRAPPC6B TAF5 BAK1 ZNF517 PPP3CB UBE4A SALL2 DCAF8 ZNF485 RBPJ PPM1M AXIN2 KLF6 NUP37 DCTN4 SYT15 YAF2 MCF2L2 PRPF39 DGKI EEF1D AKTIP C1RL HMOX2 AP1S3 UACA MACF1 KIF21B ARPC2 SLC43A3 TGIF1 PLEKHB1 KCNE3 EEFSEC YDJC CYP2E1 DHRS4 SLC19A3 SCHIP1 CBX1 ZNF776 EXOC8 UPP2 SIRT2 LEF1 SREBF2 ZNF518B RIOK1 CORO1A YTHDC1 TGM1 RPL5 ANP32A FZD2 KCNH1 KLF12 NFYC CNTFR SYT9 GNG12 NEIL2 PPM1A CEP68 CCNF RAI2 DMD EEF1E1 SCN2B PARP10 RHPN2 RPE RAP2B SHMT1 SLC47A1 COL21A1 EEF1G SLC33A2 ZNF473 SALL1 CNOT12 MEN1 DUSP10 MBTD1 DSEL CA10 DLG2 PLEKHG3 BUB3 RARB RB1 GPM6B PABPN1 CDK4 DCX GRIPAP1 PPP2R2B FARSA ADAMTS13 ARSD AGPAT1 NAP1L1 KCNN2 PCYT2 TCEA2 EFHD1 WBP11 PNMA3 PELI1 THBD SPRY4 ZBTB40 TEF SHOC2 TRIM22 ZNF652 SIGLEC9 HDAC8 TMEM127 SDC1 AKAP6 DRC9 STAT3 LAT2 HPS6 FBXO22 WDR48 ZYX NOX4 ATP6V0D1 SBF1 NUMB BZW1 RAB27A DDX42 KCNN1 TRAK1 CASP4 MBNL3

Column: 41598_2025_24352_MOESM3_ESM.xlsx-Large_B-cell_lymphoma-Genes
Genes (120): HACL1 KIFC1 CMAS GGPS1 SEMA4B CCDC59 GXYLT1 EID1 LPGAT1 TLN2 ENC1 EGLN1 MANEAL YY1AP1 TM6SF1 TRIM22 GCNT2 SNW1 UBE2V1 POMGNT1 CDC42EP3 CEBPA ABCB1 PCGF2 ETNK1 PXN XPNPEP1 SUMF2 ZNF516 EFR3B MCM7 FGF2 PLCB4 SPAG1 DDO BMI1 DMD IL18 HESX1 SIAH1 SPOP DNAH17 BTBD10 OLA1 KCNE3 VEGFC YAF2 CCL5 PLA2G2D DLGAP4 APBA1 STRADB TEF ZNF559 PTPN3 STMN1 AP2M1 GPNMB HOXB4 TICAM1 SLC47A1 ACSL4 CACNB2 ZBTB5 CBX2 TMEM170A COL9A2 SIGLEC15 CYB5B DCUN1D3 RABEP1 RTKN PGGT1B PLCE1 HHAT EMP2 PSAP ATP1A3 CXCR4 GDF11 EIF4E HOXB3 ANGEL1 ACAA2 RIT1 EML1 PPIL2 ZKSCAN3 EIF4A3 CSNK1G3 USP6 MAP1LC3B2 CEP120 KLHDC8B SPRY1 DNM3 CHRNB1 SOX13 PAIP1 MAPK9 ABCB9 EPS8 ABCC3 PHF21A TLK2 CDH3 CTDSPL DZIP3 ZDHHC11 SLC29A1 SHROOM3 C2CD2 CREB5 ABCB8 CABLES1 TRAPPC2 ZDBF2 PAQR7 ITPRIP PHF19
